Paper: PMC9393909
Source: Rummagene, which extracts columns of genes from supplementary tables. Genes are given as human symbols even where the study used another organism, and not in the table's order.

Column: PHY2-10-e15426-s001.docx-1-Gene
Caption: TableS1‐S2  Click here for additional data file
Genes (7): PRELP, COL5A1, COL12A1, COL3A1, GAPDH, COL1A1, COL5A2
